Paper: PMC12895669
Source: Rummagene, which extracts columns of genes from supplementary tables. Genes are given as human symbols even where the study used another organism, and not in the table's order.

Column: 13023_2026_Article_4228.nxml-Table_1-Gene
Genes (5): COL1A1, EPAS1, FBXO11, MUTYH, TRIM71
